Gene lists read by software from the paper's tables and supplementary files (Rummagene). Names were converted to human gene symbols, whatever the organism studied; row order is not kept.

Genes (12): ACOX1 APOB CD36 CPT1A CPT2 FASN GPAM GPAT3 ME1 PPARA PPARG SCD
Column: jpsa-56-101.nxml--Gene_symbol
Caption: al., 2012, or Primer-BLAST (Ye et al., 2012). The primers used are listed in **Table 1**  Primers used for quantitative reverse transcription PCR (qRT-PCR)FASNME1SCDGPAT3GPAMCD36CPT1ACPT2ACOX1APOBapoVLDLIIPPARAPPARG18SrRNA

Paper: PMC7005403
